Gene lists read by software from the paper's tables and supplementary files (Rummagene). Names were converted to human gene symbols, whatever the organism studied; row order is not kept.

Genes (610): ABCA1, ABCA2, ABCC1, ABCC2, ABCC5, ABCE1, ABCF1, ABCG1, ACACA, ACADL, ACADM, ACADSB, ACIN1, ACKR3, ACLY, ACOX1, ACSL1, ACSL4, ACSL5, ACTA2, ADAM17, ADD1, ADGRE1, ADIPOQ, ADIPOR1, ADIPOR2, ADNP, ADORA2B, AEBP2, AGFG1, AGPAT2, AGPAT5, AHDC1, AHNAK, AHR, AIFM1, AKAP1, AKAP13, AKT1, AKT1S1, ALB, ALPL, AMPD2, ANGPTL4, ANLN, ANXA2, APEX2, APOB, APOE, APP, ARG1, ARHGEF12, ARID1A, ARL6IP4, ARVCF, ASB2, ASXL2, ATF2, ATF4, ATF6, ATF7, ATF7IP, ATG10, ATG5, ATG7, ATP11B, ATP2A2, ATP6V0C, ATP7A, B4GALT5, BACE1, BAD, BASP1, BAX, BBC3, BCL2, BCL2L13, BCL3, BCL9L, BCLAF1, BECN1, BET1L, BEX2, BEX4, BFAR, BGLAP, BID, BMAL1, BOD1L1, BRAF, BTG2, BYSL, C1QTNF9, CAMSAP2, CASP1, CASP3, CASP7, CASP9, CAT, CAV1, CAV2, CBX3, CCDC6, CCDC9, CCL2, CCL3, CCL5, CCN2, CCND1, CD14, CD36, CD68, CDC42EP4, CDH15, CDH3, CDKN1A, CDKN1B, CEBPA, CEBPB, CEP170B, CGAS, CHAF1A, CHCHD3, CHD3, CIDEC, CLIP1, CLOCK, CNOT12, CNOT2, COBLL1, COL1A1, CORO2B, COX4I1, COX5A, CPT1A, CPT2, CREB1, CRIP2, CRYBG1, CSPP1, CTNNB1, CTNND1, CTR9, CTTN, CXCL10, CXCL12, CXCL2, CXCL3, CXCL5, CXCL8, CYBA, CYBB, CYCS, CYLD, CYP24A1, CYP26A1, CYP26B1, CYP2E1, CYP7A1, DAB2, DAB2IP, DAPK1, DBN1, DBNL, DDIT3, DDX17, DDX20, DDX24, DERL1, DGAT1, DGAT2, DHX29, DIP2B, DKC1, DMXL1, DNAJC15, DNAJC6, DNM1L, DNMT1, DOCK7, DOT1L, DPF2, DST, DTL, DYNC1H1, DYNC1I1, DYNC1LI1, DYNC1LI2, EDC3, EDN1, EDNRA, EFHD2, EGFR, EGR1, EHHADH, EIF2AK2, EIF2AK3, EIF2S1, EIF4B, EIF4EBP1, EIF5B, ELOVL6, ENO3, ERCC1, ERLIN1, ERN1, ESF1, EXOSC9, FABP1, FAM117B, FAM120A, FAS, FASN, FBXO32, FBXW9, FFAR1, FGF2, FGF21, FIS1, FKBP15, FKBP5, FLOT1, FOSL2, FOXA1, FOXL2, FOXO1, FRS2, FTH1, FUBP1, FXR2, G3BP1, G6PC1, GAD1, GAD2, GBA1, GCG, GCLC, GCLM, GGT1, GIGYF1, GLCCI1, GLRX, GLS, GLUD1, GLUD2, GNAQ, GOLGA4, GOSR1, GPAM, GPATCH8, GPR173, GPT, GPX1, GPX2, GPX4, GSK3A, GSK3B, GSR, GSTA1, GTF2I, GTF3C1, GTSE1, GYS1, HACD3, HADHA, HAL, HAMP, HBP1, HDGF, HERC2, HIF1A, HILPDA, HIVEP1, HMGB1, HMGCR, HMOX1, HNF4A, HNRNPK, HNRNPUL2, HSDL2, HSPA12A, HSPA5, HSPD1, HTR2A, HTR2B, HUWE1, ICAM1, ID3, IFNA2, IFNB1, IGF2, IKBKE, IL10, IL18, IL1A, IL1B, IL6, INS, INSR, IRF3, IRF4, IRS1, IRS2, ITPRID2, ITSN1, IYD, JAK1, JAK2, JMJD1C, JMJD6, JUN, KAT7, KCTD12, KEAP1, KLF15, KRT8, KRT80, LAMB1, LAMTOR1, LARP1, LDLR, LEO1, LEP, LIG1, LIMA1, LIMCH1, LIPC, LIPE, LIPG, LMO7, MAFA, MAG, MAP1LC3B, MAP3K5, MAP3K8, MAP4K4, MAPK1, MAPK11, MAPK14, MAPK3, MAPK8, MAPK9, MARCKS, MDC1, MDN1, ME1, MED24, MET, MFAP1, MFF, MFN1, MFN2, MGAT1, MGLL, MIEF1, MISP, MKI67, MMP2, MMP9, MPDZ, MRTFA, MSL3, MT1E, MT1F, MT1H, MT1X, MT2A, MTA3, MTBP, MTDH, MTOR, MTTP, MYC, MYD88, NAIP, NBN, NCAPD2, NCF1, NCF2, NCOA2, NCOA4, NCOR1, NDRG2, NELFE, NEXN, NF1, NFE2L2, NFIL3, NFKB1, NFKBIA, NFKBIB, NFYC, NLRP3, NOL8, NOLC1, NOP56, NOS2, NOS3, NOTCH1, NOX1, NOX3, NOXA1, NOXO1, NPC1L1, NQO1, NR1H2, NR1H3, NR1H4, NR1I2, NR3C1, NRF1, NTSR1, NUCKS1, NUP153, NUP50, OBI1, OPA1, OSBP, OXR1, OXSR1, P2RX7, PAICS, PAK2, PARP1, PAX6, PC, PCK2, PCNP, PCNT, PCSK2, PDGFA, PDK4, PDX1, PEBP1, PEX1, PEX11A, PFKFB3, PHLDB2, PIEZO1, PIK3C2A, PIK3CG, PIK3R1, PIKFYVE, PINK1, PKLR, PLD1, PLEC, PLIN1, PLIN2, PLIN3, PLIN5, PNKP, PNPLA2, PNPLA3, POF1B, PPARA, PPARD, PPARG, PPARGC1A, PPP1R12A, PPP1R2, PRDX1, PRDX3, PRKAA1, PRKAA2, PRKCD, PRKCE, PRKD3, PROSER2, PRPF40A, PRRC2B, PSEN1, PSMC3IP, PTEN, PTGES3, PTPN1, PTX3, PYCARD, RAB18, RACGAP1, RAD18, RALBP1, RALGAPA2, RAPGEF2, RB1CC1, RBM15, RBM34, RCC1, RCC1L, RELA, REPIN1, RHEB, RHOB, RNASEL, ROCK2, RPRD2, RPS6, RPS6KB1, RRBP1, RRP1B, RRP9, RUNX2, SACK1B, SBSN, SCAF1, SCARB1, SCD, SEC22B, SELE, SEPTIN9, SERPINE1, SF3B2, SHROOM3, SIRT1, SIRT3, SLC1A3, SLC23A2, SLC25A20, SLC27A2, SLC2A1, SLC2A2, SLC2A4, SLC38A2, SLC4A1AP, SLC6A12, SLC7A11, SMARCA4, SMG1, SMIM20, SMPDL3A, SNAP23, SNAPIN, SOCS1, SOCS2, SOCS3, SOD1, SOD2, SON, SORT1, SOWAHC, SPAG1, SPAG7, SPAST, SPECC1, SQSTM1, SREBF1, SRRM1, SRRM2, STAT3, STING1, STK11, SUGT1, SULT2A1, SYN1, SYNRG, TAP1, TBC1D1, TBC1D4, TBC1D5, TBK1, TCOF1, TERT, TFAM, TFAP2B, TFAP2C, TFPT, TFRC, TGFB1, TGFB2, TIMP1, TJP1, TJP2, TLR4, TNF, TNFAIP2, TNFRSF10B, TNFRSF9, TNS1, TOP2A, TOR1AIP2, TP53, TP53BP1, TP53BP2, TPD52L2, TRIM39-RPP21, TRIM63, TTR, TUBB2A, TUFM, TXNIP, UBR4, UCP1, UCP2, UGCG, URI1, USP1, UTP14A, VAMP4, VAPA, VCAM1, VCAN, VDAC1, WRNIP1, XBP1, YAP1, ZFYVE16, ZFYVE19, ZNF609, ZNF687, ZRANB2
Column: 40360_2026_1215_MOESM1_ESM.xlsx-parting_targets-Palmitic_Acid

Genes (130): ABL1, ACACA, ACAT1, AKT1, ATG3, ATG7, AXIN1, BAK1, BAX, BCL2, BCL2L1, BECN1, BID, BIRC5, CAMK2A, CASP3, CASP4, CASP7, CASP8, CASP9, CAT, CCL17, CCL5, CCN2, CCND1, CD14, CD274, CDC37, CDK6, CDKN1A, CDKN1B, CEBPA, CREB1, CTNNB1, CXCL8, DDIT3, DVL2, EGF, EGFR, EGR1, EIF2A, EIF2AK3, EIF4EBP1, ERBB2, ESR1, FABP4, FAS, FASLG, FASN, FGF2, FOS, FOXO3, FOXP3, GATA4, GDF15, HMOX1, HSPA5, IFNG, IGF1R, IKBKB, IL10, IL17A, IL1B, IL6, JAK2, KDR, KLF2, LPL, LY96, MAP1LC3A, MAP1LC3B, MAP2K5, MAP3K5, MAPK1, MAPK3, MAPK8, MAPK9, MDM2, MDM4, MMP1, MMP13, MMP2, MMP9, MPO, MTOR, MUC5AC, MYC, MYD88, NFATC1, NFATC3, NFE2L2, NFKB1, NFKBIA, NOS2, NPPB, NR1H3, NR1H4, PARP1, PLAU, PLCG1, PNLIP, PPARG, PPARGC1A, PRKAA1, PRKAA2, PTGS2, PTK2, RELA, RORC, RPS6KB1, S100A8, S100A9, SLC2A4, SMAD2, SMAD3, SMAD4, SP1, SRC, SREBF1, STAT1, STAT3, TERT, TGFB1, TGFBR2, TLR4, TNF, TNFSF11, TP53, TRAF6, UCP1
Column: 40360_2026_1215_MOESM1_ESM.xlsx-parting_targets-platycodin_D

Genes (665): A2M, AACS, ABCA1, ABCB1, ABCB11, ABCB4, ABCC2, ABCC3, ABCG1, ABCG5, ABCG8, ACAA2, ACACB, ACAN, ACE2, ACTA2, ACTB, ACTN4, ADIPOQ, ADORA2B, ADRB1, AFP, AGER, AGT, AGTR1, AK1, AK4, AKR1C1, AKR1C3, AKR1D1, AKT1, ALDH3A1, ALK, ALOX5AP, ALPI, ALPL, ANGPT1, ANGPT2, ANGPTL3, ANGPTL4, ANKRA2, ANPEP, ANXA1, ANXA3, AOC1, APMAP, APOA1, APOA2, APOA4, APOB, APOC1, APOC3, APOE, APOF, APOM, APP, ARG1, ARHGAP29, ARHGAP4, ARHGDIA, ARHGEF2, ASS1, ATF2, ATF3, ATF6, ATM, ATP2A2, ATP6V1E1, AURKA, AXIN2, AXL, BAD, BAX, BBC3, BCL2, BCL2L1, BDNF, BECN1, BGLAP, BHLHA15, BIRC2, BIRC3, BIRC5, BMP1, BMP2, BMPR2, BNIP3, C5AR1, CACNA1C, CACNA1H, CALB1, CALB2, CALD1, CALML3, CAMKK2, CAPN1, CAPZA1, CAPZA2, CASP1, CASP12, CASP3, CASP6, CASP7, CASP8, CASP9, CAT, CAV1, CAV2, CBS, CCL2, CCL20, CCL3, CCL4, CCL5, CCN1, CCN2, CCNA2, CCND1, CCNE1, CCR1, CCR2, CCR4, CCR5, CCR7, CD14, CD151, CD24, CD27, CD2AP, CD40, CD40LG, CD44, CD80, CD83, CD86, CDC25B, CDC42, CDC45, CDC6, CDH5, CDK1, CDK2, CDK4, CDK5, CDKN1A, CDKN1B, CDKN1C, CDKN2A, CDKN2D, CDKN3, CDT1, CEBPZ, CES1, CETP, CFLAR, CFTR, CHAT, CHRM5, CHUK, CIITA, CISH, CKM, CLCN3, CLDN18, CLDN4, CMKLR1, COL11A1, COL12A1, COL13A1, COL1A1, COL2A1, COL3A1, COL4A1, COL5A1, COL6A2, COL7A1, CORO1A, CREB1, CREM, CRP, CS, CSPG4, CTF1, CTLA4, CTNNAL1, CTNNB1, CTSL, CTSS, CTTN, CX3CR1, CXCL1, CXCL10, CXCL12, CXCL16, CXCL2, CXCL5, CXCL8, CXCL9, CXCR2, CXCR4, CYBA, CYBB, CYP11A1, CYP11B1, CYP11B2, CYP17A1, CYP1A1, CYP1B1, CYP27A1, CYP2B6, CYP2C8, CYP2C9, CYP2D6, CYP39A1, CYP3A4, CYP3A5, CYP46A1, CYP51A1, CYP7A1, DBF4, DBP, DCX, DDAH1, DGAT1, DHCR24, DHCR7, DIABLO, DIRAS2, DKK1, DLL4, DNM1L, DPP4, DRD1, DRD2, DSPP, DUSP1, E2F1, EAF2, EBP, EDN1, EDNRA, EGFR, EGR1, EIF4EBP1, ENO1, ENTPD1, EPHA3, EPHA8, EPO, EPOR, F2, F3, FADS1, FADS2, FASLG, FASN, FBXO32, FDFT1, FDPS, FGF19, FGF2, FKBP1A, FKBP4, FLOT1, FLT1, FN1, FOS, FOSB, FOSL1, FOSL2, FOXO1, FOXO3, FOXP3, FPR3, FST, FZD2, G6PC1, GAPDH, GATA6, GBP1, GBP2, GBP3, GBP4, GBP5, GDF15, GDI2, GDNF, GEM, GFRA1, GJA1, GJB2, GLB1, GNAS, GNB1, GNG2, GPR155, GPX1, GPX2, GRB10, GSK3B, GSTP1, H2AX, HES5, HIF1A, HLA-DQB1, HLA-DRA, HLA-E, HLA-F, HMGB1, HMGCR, HMGCS1, HMOX1, HNF1A, HRAS, HSD3B1, HSF1, HSP90AA1, HSPA4, HSPA5, HSPA8, HTRA2, IBSP, ICAM1, ICAM3, ID1, IDI1, IDO1, IFNG, IGF1, IGF1R, IGFBP6, IKBKB, IL10, IL12B, IL13, IL15RA, IL16, IL17A, IL17F, IL18, IL1A, IL1B, IL1R2, IL1RN, IL2, IL20RB, IL21, IL22, IL23A, IL25, IL27, IL2RA, IL2RB, IL33R, IL4, IL4R, IL6, INHA, INSIG2, INSL3, IRF1, IRF4, IRS1, ITGAL, ITGAM, ITGB1, ITGB2, ITGB3BP, ITGB4, ITGBL1, JAK1, JAK2, JUN, JUNB, KCNA4, KCND2, KCND3, KCNH2, KDR, KIR2DS2, KIT, KLF10, KLF16, KLF2, KLF3, KLF4, KLF6, KLRF1, KRAS, KRT13, KRT15, KRT17, LBH, LBP, LCAT, LCK, LDLR, LEF1, LEP, LEPR, LHB, LIF, LITAF, LOX, LPA, LPL, LRP1, LRP6, LRRC2, LTB, MAD2L1, MADD, MAP1LC3B, MAP2K3, MAP3K14, MAP3K7, MAPK1, MAPK14, MAPK3, MAPK8, MAPK9, MAPT, MB, MCM4, MDH1, MDM2, MERTK, MKI67, MMP1, MMP10, MMP12, MMP13, MMP2, MMP28, MMP3, MMP8, MMP9, MPO, MRAS, MRPS31, MSTN, MT1A, MT1F, MT1G, MT2A, MTHFR, MTOR, MUC5AC, MVD, MVK, MYBPH, MYH10, MYH6, MYL5, NCF1, NCF4, NDRG1, NFATC3, NFE2L2, NFKB1, NFKBIA, NLGN3, NLRP3, NOG, NOS1, NOS2, NOS3, NOTCH1, NOTCH4, NPC1L1, NPHS1, NPHS2, NPPA, NPPB, NQO1, NR0B1, NR1D1, NR1D2, NR1H3, NR1H4, NR1I2, NR1I3, NR4A3, NRGN, NRP1, NSDHL, NTRK1, NTRK2, OCLN, OLR1, OSBPL1A, OSM, P4HB, PARP1, PCNA, PCSK9, PDE4B, PDGFA, PDGFB, PDGFRA, PDGFRB, PDK2, PDK4, PECAM1, PHB2, PIGC, PITX2, PKMYT1, PLA2G2A, PLA2G7, PLAT, PLAU, PLCG2, PLK2, PLOD3, PLXND1, PMAIP1, PMVK, POMT1, PON1, PPARA, PPARD, PPARG, PPP1R12A, PPP1R14A, PRIM1, PRKAA1, PRKCH, PSEN1, PTAFR, PTEN, PTGES, PTGS2, PTK2, PTX3, PXN, RAC1, RAC2, RAC3, RACGAP1, RAF1, RAP1A, RASGRF1, RASGRP1, RB1, REL, RELA, RET, RETN, RFC5, RGS1, RGS2, RGS20, RHOA, RHOB, RHOC, RHOF, RIPK1, RIPK3, RORC, RPL39, RPS10, RPS6, RPS6KB1, RUNX2, RYR2, S100A6, S100A8, S100A9, S1PR1, S1PR3, SCAP, SCARB1, SDC1, SDC4, SELE, SELP, SERPINE1, SESN2, SESN3, SGK2, SH2D2A, SLC10A1, SLC38A4, SLC6A4, SLCO1B1, SLCO3A1, SMAD1, SMAD2, SMAD3, SMAD5, SMAD9, SNX17, SOAT1, SOCS1, SOCS3, SOCS4, SOCS7, SOD1, SOD2, SOD3, SP1, SP7, SPON2, SPP1, SQLE, SQSTM1, SREBF1, SREBF2, STAR, STAT1, STAT3, STAT5A, STAT6, STK11, TAB1, TANK, TBXAS1, TEK, TF, TFRC, TGFB1, TGFBR2, THBD, THBS1, TIE1, TIMP1, TIMP2, TLR2, TLR4, TM7SF2, TMPRSS2, TNC, TNF, TNFAIP6, TNFRSF11B, TNFRSF1A, TNFRSF1B, TNFRSF4, TNFRSF9, TNFSF10, TNFSF14, TNFSF15, TNFSF4, TNNI3, TP53, TPT1, TRA, TRADD, TRAF2, TRIM63, TXNRD1, TYMS, VASP, VCAM1, VCL, VDAC1, VDR, VEGFA, VIM, VWF, WNT4, WNT5A, XBP1, XIAP
Column: 40360_2026_1215_MOESM1_ESM.xlsx-parting_targets-Simvastatin

Genes (128): ABCB1, ABCB11, ABCC2, ABCC3, ABCG5, ABCG8, ACE, ACE2, ACTA2, ADIPOQ, AGT, AGTR1, AGTR2, AHR, ALDH1A1, ALDH1B1, ALDH4A1, ALDH8A1, ALPL, AQP2, AR, BAD, BAX, BCL2, BCL2L1, BECN1, CAPN1, CASP3, CASP7, CASP8, CASP9, CAST, CAV1, CCN2, CDKN2A, COL1A1, COL3A1, CS, CSF2, CTF1, CXCL1, CYBB, CYP11B2, CYP2C8, CYP3A4, CYP7A1, DHRS3, ETS1, FABP4, FGF2, FSHB, GAS6, GCLC, GGT1, GREB1, GSR, GSTM1, GSTM2, GSTM3, GSTM5, HIF1A, HMOX1, HPSE, HSD11B1, HSD11B2, IFNG, IL10, IL18, IL1B, IL2, IL6, INS, JAK2, LDHA, LHB, MAP1LC3B, MGST1, MMP2, MMP9, MPO, MT1A, MTF1, MTOR, MYBL1, NCF2, NFE2L2, NLRP3, NPHS2, NPPA, NPPB, NR1I2, NR3C2, OLR1, PCSK9, PLAT, POMC, PON3, PPARA, PRL, RAC1, REN, SERPINE1, SGK1, SHBG, SLC12A2, SLC22A1, SLC22A2, SLC22A3, SLC22A4, SLC22A5, SLC30A1, SLC39A1, SLCO2A1, SLCO2B1, SOD1, TFF1, TGFB1, THRB, TIMP1, TNC, TNF, UGT1A1, UGT1A5, UGT1A6, UGT1A7, UGT1A9, VEGFA, WT1
Column: 40360_2026_1215_MOESM1_ESM.xlsx-parting_targets-Spironolactone

Genes (105): ABCC5, ADCY2, ADCY3, ADCY4, ADCY7, ADCY8, ARSJ, BMP2, BTG1, BTG2, CASP3, CASP9, CCL8, CCN2, CCNG2, CCNT2, CD44, CDC25C, CDH1, CDK7, CDK9, CDKN1A, CDKN1B, CDKN1C, CDKN2C, COL1A1, COL1A2, COL3A1, CTSA, CX3CR1, CXCL1, CXCL10, CXCL2, CXCL8, CXCL9, DUSP6, EGR1, EGR3, FABP4, FGF2, FGF9, GALC, GAS1, GATA6, GBP1, GDF15, GUSB, HBEGF, HEXA, HGF, HYAL2, IFNB1, IFNGR1, IL15, IL6, IRF1, JAK1, JAK2, JUN, KEAP1, KLF7, LYST, LYVE1, MAPK1, MAPK3, MARCKS, MMP2, MMP9, MTCH1, NAMPT, NEDD9, NQO1, OXR1, OXSR1, PDGFA, PDGFB, PDGFC, PDGFRA, PIPOX, PLPP1, PLPP3, PRKCD, PRKCE, SGPL1, SLC11A2, SLC2A3, SLC2A4, SMAD1, SMURF1, SOCS1, SOCS3, SOD2, SPHK1, SPP1, SPRED2, SPTLC2, STAT1, STC1, TF, TGFB2, TNF, TRAF4, UCP1, VCAM1, VEGFA
Column: 40360_2026_1215_MOESM1_ESM.xlsx-parting_targets-vanadium_pentoxide

Paper: PMC13794797 (part 3 of 3)
